Paper: PMC5666785
Gene lists read by software from the paper's tables and supplementary files (Rummagene). Names were converted to human gene symbols, whatever the organism studied; row order is not kept.

Column: ijms-18-02103.nxml--Gene
Caption: normalize the expression levels. The primer sequences used in this study are summarized in **Table 1**  Primers used in RT-qPCR analysisVEGFReverseVEGFR1VEGFR2eNOSTNFαHsp70GAPDH
Genes (5): NOS3, VEGFA, KDR, FLT1, GAPDH
